Paper: PMC6432790
Gene lists read by software from the paper's tables and supplementary files (Rummagene). Names were converted to human gene symbols, whatever the organism studied; row order is not kept.

Column: v1.xml-Table_1-PNPLA_Member
Genes (9): PLA2G6, PNPLA1, PNPLA2, PNPLA3, PNPLA4, PNPLA5, PNPLA6, PNPLA7, PNPLA8
